Paper: PMC3967310
Gene lists read by software from the paper's tables and supplementary files (Rummagene). Names were converted to human gene symbols, whatever the organism studied; row order is not kept.

Column: ijos201396x1.doc-0-Gene
Caption: Click here for additional data file
Genes (9): TCTA, GAPDH, RICTOR, RGS12, RUNX1, KIT, LOXL4, LARP6, TNFRSF25

Column: ijos201396a.pdf-2-Unnamed_0
Genes (7): LARP6, RGS12, RICTOR, KIT, LOXL4, TNFRSF25, TCTA
